Paper: PMC4162853
Gene lists read by software from the paper's tables and supplementary files (Rummagene). Names were converted to human gene symbols, whatever the organism studied; row order is not kept.

Column: v1.xml-Table_1-Gene
Genes (13): APC, CADM1, CDH1, CDH13, DAPK1, EPB41L3, FHIT, GSTP1, MGMT, PTEN, RASSF1, RUNX3, SHOX2
